Paper: PMC10185556
Gene lists read by software from the paper's tables and supplementary files (Rummagene). Names were converted to human gene symbols, whatever the organism studied; row order is not kept.

Column: 41467_2023_38439_MOESM3_ESM.xlsx-ST2_disc_rep_subcut-Illumina_gene
Caption: isolated populations of adipocytes from these tissues. We then characterised genome-wide DNA methylation in **1**  Supplementary Data 1-26
Genes (231): SAMD12, SESTD1, MECOM, DPPA3, SDCCAG8, FAM120B, ZSCAN32, GALNT17, ODAD2, OR5B17, ACSS3, CAMTA1, LHFPL2, AMZ1, CRACDL, IGFBP5, ZC3H12D, SERGEF, WNT7A, PODXL2, MARCO, SRCIN1, ANO4, PLXNA2, SEL1L3, VOPP1, TNFRSF10C, TNXB, PEX5L, SNORC, TNRC18, VWA7, ADAMTS10, COL6A1, HS3ST2, LY96, MALSU1, SERINC2, SPINK9, CRYGC, PRDM2, CCDC116, SCFD2, FRMD4A, RGS7, AOAH, CMTM2, IGF2BP3, SH3BP4, F2RL1, KIF26B, BCL2, ZNF703, NRG1, SH3BGRL3, MICU1, ESR1, ADAM10, ARL15, MAML3, ELK3, PYY, VGLL3, CARD11, HSD11B2, MEDAG, SNTG2, KDM4B, MRPL23, HS6ST3, MCM6, HOXA13, TBX4, WNK1, ALOX5AP, RALB, SLC2A4RG, SLC27A1, LOXHD1, HOXD8, STK38L, VWA5B1, RBFOX3, ZIC1, IGDCC4, CUX2, KMO, DAPK2, COBL, MACROD1, MR1, NFIX, BTG2, TLR9, WNT1, EIPR1, SLC29A3, PEX6, FOXF1, MLIP, SOCS3, RHBDL1, DOC2A, CACNA2D4, COMTD1, SLFN14, PTPRE, RASGEF1C, JAML, EFR3A, NMT1, FZD2, WFDC1, RGS17, THG1L, MPO, NPR3, TBX15, GABRD, PTK6, EHD4, OAZ2, HOXC12, FAT3, JCAD, SH3GL1, UGT3A1, KIF26A, PLXNC1, FOXK1, ZCCHC14, MAFK, JPH1, NEDD9, AIP, CBFA2T3, CDH4, MPPE1, LAMA1, PRRC2A, AGRN, ARIH1, GPRIN3, FAM167B, ZNF423, CLMN, USF3, PLEKHS1, TAFA2, ATP4B, TBKBP1, FBRSL1, FMNL1, PLEKHM2, MX2, SH3TC1, CD300A, LPIN1, OBP2A, MCF2L, LRRC3B, SELPLG, RND1, FBXL7, GALNT6, PCDH17, TBC1D16, LRRC8E, MTHFD1L, MYOM2, PAXX, MN1, SORL1, EN1, QRICH2, CYP26C1, EBF2, DLGAP2, MEGF6, NXPH2, WNT9A, IGSF9B, KPNA5, LIPC, CYP46A1, MMP12, GNB5, NPAS2, TMEM63B, SYNJ2, EMILIN3, BDKRB1, DLEU7, ARMC9, RFTN1, ETS2, KCNU1, HADH, KRT7, CPAMD8, DAP, ZCCHC8, CACHD1, SEMA6B, KIAA1755, CCND1, LMO4, CORO1A, TMEM144, ADCY7, SPEG, NAV2, ARID3A, CHPF, RBM20, NRN1, CDH15, S100A6, SERPINB11, NALCN, JAZF1, NBEA, ARID5B, NETO2, PLEKHF2, ADAMTS17, ADARB2, PAX9, GUCA1B, TMTC1, PPL

Column: 41467_2023_38439_MOESM3_ESM.xlsx-ST2_disc_rep_subcut-Nearest_gene
Caption: isolated populations of adipocytes from these tissues. We then characterised genome-wide DNA methylation in **1**  Supplementary Data 1-26
Genes (524): SLC36A4, ZP4, NOC4L, KCNG2, FAM167B, PISD, C10orf90, PPL, NETO2, PLEKHF2, USF3, CORO1A, UQCR11, THSD4, SEPTIN9, SEMA6B, CYLD, LMNA, EDARADD, VRK1, UBALD2, LY96, SERINC2, GMPPA, UBE3B, COL6A1, CD9, HRH1, TNXB, ANGPT2, FAM180A, TFAP2C, ADAMTS10, ACE, TBX15, POMP, CDYL, PALLD, ANO1, TMEM174, SEL1L3, TBC1D16, CREB5, CAPN11, TMEM245, DOC2A, SRCIN1, WNK1, CAVIN2, LRRC3B, MDGA1, CPAMD8, LYN, TLR9, AMER3, AGRN, PFKP, ATP4B, MGMT, SLC29A3, ARFGEF1, VCL, IGFBP5, LSM8, MPND, IL7, CBFA2T3, IGF2BP3, HS3ST2, RGS17, IRX2, SLCO4A1, TMTC1, HPSE2, GABRD, TBKBP1, TNFRSF17, LMO4, OAS2, HPCAL1, NFKBIA, GALNT9, HOXD3, CACNA1H, MPPE1, ZCCHC14, UBTF, BTG2, PROP1, CACHD1, TMEM144, MTHFD1L, NR2F2, LAMA1, CDCA2, CFAP46, PCDH17, ELK3, CYSLTR2, MN1, TMEM59L, CNTN3, PPP1R18, DAB1, EBF2, MARCO, ADAM10, FOXL1, RREB1, GLCE, TNFRSF10C, RHBDL1, ALX4, PAG1, MROH5, SLC25A34, QPCT, SHH, JCAD, WNT1, ODAD2, UBAC2, EFR3A, NBEA, SPATA12, CYP19A1, RASL10A, LRRC4, EHD4, KLF2, NEDD9, F2RL1, FLRT1, ITGAL, NHSL3, SESTD1, P2RY6, ATP8B2, PRDM1, NELL2, NAV2, ALDH3B2, ETS2, PLXNA2, SOCS3, ITPA, FGFRL1, KLF10, MGAT4A, SEZ6, DAP, GAS1, PODXL2, ATP11A, ANO4, AKAP13, DPPA3, BCAS3, ZEB2, EIPR1, IRX1, PIK3R1, TNFSF8, PAX9, MSX1, MRPL36, MMP12, LPIN1, LASP1NB, HOXD8, SPINK9, KIF26A, FZD2, CAPN15, TRAF2, ZSCAN32, HADH, FOXN3, COMTD1, TMEM79, TCF7L2, LRCOL1, MECOM, CLEC4C, CAPN2, OCA2, FAM120B, CIROZ, PIK3C2A, FGFR3, PTMA, HSD11B2, BAG6, TMEM135, NOL4L, AGAP1, SHOX2, EN1, MRPL23, CCND1, SRC, FOXC1, STK38L, MLIP, CENPC, ZFP36L1, EGFL7, UPP1, ARID5B, SLC66A1, CLN8, RASSF2, LOXHD1, FAM53A, THG1L, PPAN-P2RY11, MAN2B1, CD14, PDP2, GRIK4, MEGF10, BCL11B, TNRC18, PTGES, USP13, ZFHX3, PRDM11, GINS3, GATB, HOXD11, MAPKAP1, TACC1, CACNA2D4, TENT5B, LITAF, TPO, SLC27A1, MRPS23, SLC8A1, MPO, KLC1, SOX8, YKT6, AGO2, ZP2, DLEU7, PLEKHN1, SPTSSA, SEMA3B, CFAP161, SATB2, GABRB3, RAB11FIP3, GAS7, ALDH1A2, DHX8, ERCC6L2, EBF3, SIM1, TERT, BDKRB1, PITRM1, SH3TC1, CXCR4, SPSB1, IL10RA, UBE2V2, SLFN14, ADGRA1, MTCL1, MAFK, IRX4, INHBB, NRXN1, SH3BP4, ESR1, C11orf21, LYL1, PAXX, NSG1, KMO, ADCY7, NUDT14, ADAMTS17, GRM8, ALOX5AP, TMEM108, WNT7A, INF2, TMEM44, OAZ2, ACTRT2, KCNU1, GPRIN3, IGSF9B, KCNC1, THAP4, HMGA2, AKT3, OBP2A, IL21R, TNFAIP3, PLB1, ZBP1, CASP10, FERMT3, NPR3, FBN1, HOXC12, PXDC1, HECTD1, DUSP2, WFDC1, CHPF, LCT, FXYD7, MEGF6, PHETA1, CFAP20DC, KPNA6, AIP, KDM2B, KCP, WDR25, AGPAT2, SDE2, NFIX, TEAD4, SLC17A8, SPARCL1, BRSK2, EIF4E2, JAML, SON, TMC6, CCDC116, PKHD1, GRM7, OPRM1, JPH1, KCNN2, CDH4, ALKAL1, DNAJC6, SLC6A12, SNX9, FRAS1, ZNF2, ARFGAP1, TAFA2, MYOF, SLC4A8, PEX6, KCNE3, NPAS2, SLC4A3, KRT86, VWA5B1, SCAMP1, LRRC8E, KCNJ4, BCL2, RND1, KPNA5, CTNNA1, CAMTA1, AJAP1, SEMA4D, AMN1, NT5C2, KIT, CD300A, SNORC, TDP1, GPR141, LST1, COBL, IRF8, NEU4, FZD5, NXPH2, PRKAR1B, CTDP1, AMZ1, ACAN, ZIC4, SCUBE1, MEF2A, ZNF703, MSH2, GNA12, AOAH, NRXN3, LRRFIP1, HS6ST3, OR5B17, PDE4D, SELPLG, EXT1, JPH4, CMTM2, KCNJ16, MPIG6B, VGLL3, MALSU1, XIRP1, STC1, VWA7, KIF26B, FBXL7, CXCR5, CCR9, KCNJ1, SLC44A3, SERPINB11, ARIH1, CDH15, MAD1L1, CIMIP2B, ZCCHC8, PTPRE, ESRRG, IL17C, HCST, IRF5, VOPP1, SLC12A7, ZNF423, MR1, ZC3H12D, KIAA1755, FOXP4, MTUS1, ARMC9, CRYGC, SEC61G, JAG2, ATXN7L1, NMT1, LPXN, DUSP6, PLXNC1, MAML3, MYOM2, IRS2, DACT2, NRN1, STRADA, SCFD2, ETS1, PSMG3, ADARB2, PREP, FAT3, PYY, APH1A, MCF2L, NALCN, UGT3A1, FERD3L, CARD10, ISLR2, ZIC1, SOX1, DTNB, NCOR2, TP73, MICALL2, FMNL1, COL13A1, S100A6, DAPK2, FOXF1, MEDAG, ARL15, ANPEP, PTPRR, GATA3, ENGASE, CCR8, GNB5, DPH5, SYNJ2, IGDCC4, RASGEF1C, MX2, DPP6, KDM4B, SLC2A4RG, FRMD4A, KRTAP11-1, CFAP91, AP5Z1, PILRA, ADAM8, SH3BGRL3, CYP26C1, RALB, LTBP4, TMEM100, PTK6, FGF9, SERPINH1, OXNAD1, FANK1, SORL1, LIM2, UBE2L3, ARID3A, TBX4, RUNX3, KCNH2, FUT2, PRDM2, SPECC1, LIPC, RASSF3, SLC45A1, CLMN, EMILIN3, GUCA1B, SMOC2, SLC67A1, EML1

Column: 41467_2023_38439_MOESM3_ESM.xlsx-ST3_disc_rep_visc-Illumina_gene
Caption: isolated populations of adipocytes from these tissues. We then characterised genome-wide DNA methylation in **1**  Supplementary Data 1-26
Genes (55): HMGA2, AADACL4, TNS3, KANK4, RBFOX3, RHOQ, TMEM117, DOCK2, MINDY4, MAP6, RGS5, ABCC3, MT1H, IL12RB2, ADAP1, CHRM5, PGBD5, CDC42BPB, RPH3AL, TMEM132D, WNT11, EXT1, SCAMP2, ZFAND3, TENM2, SLC7A5, KLF11, MYO7B, CSMD1, LIMD2, THSD4, GNA12, NOTCH1, EPHA6, ST3GAL2, JAKMIP3, CTSZ, TMCO5A, CREB3L2, FERD3L, HOXB6, IQCF5, ARL8A, NR2F1, LAMC1, CDH22, STK38L, ITGAE, TENM4, KIF5C, TSC22D1, SLC19A1, RIMS4, MYOM2, ACSF2

Column: 41467_2023_38439_MOESM3_ESM.xlsx-ST3_disc_rep_visc-Nearest_gene
Caption: isolated populations of adipocytes from these tissues. We then characterised genome-wide DNA methylation in **1**  Supplementary Data 1-26
Genes (142): ACTR3B, NELL2, DGKB, NKX2-5, FBXW11, FERD3L, AVEN, TENM3, FHIT, PLCL2, CYP26A1, STK38L, GDF5, LRRC4C, RGS12, TENM4, POU6F2, MAP3K4, KLF6, SERBP1, ARL6, ABCC3, EXT1, CLXN, MSX2, SEC61A1, ADAP1, HMGA2, SPATS1, CD180, RPH3AL, NUDT16L1, GATA3, C16orf78, AMZ1, INPP5K, TENM2, RPL38, TSC22D1, RTP5, CMYA5, CEP78, TMEM132D, CSMD1, SCAMP2, IL24, WNT11, INHBA, PRKD2, HOXB9, MT1H, TMEM61, MMP13, NR4A2, S100P, THSD4, RBFOX1, RGS5, ANXA11, KIF5C, NR2F2, PHYHIP, RER1, CITED4, DBI, VIPR2, BNIP2, TNS3, MYOM2, PRDM1, IQCF5, MFGE8, SCG2, DOCK2, ZFAND3, NOTCH1, MYO10, CMTM6, LIMD2, GPX5, DPYSL4, ARID1B, ST3GAL2, PCDH10, AHI1, RFFL, PITX2, PODNL1, GFI1, CTSZ, SLC19A1, MACF1, PMEPA1, KCNK9, ITPRIPL2, CDH22, ASB4, KANK4, RPS6KA2, C1QB, GALR1, AADACL4, SLC45A1, LAMA3, AOC3, SLC25A3, ITGAE, MYO7B, DSP, VAMP1, RFLNA, ACTRT2, RHOQ, PDE10A, CUEDC1, IRX2, ACP3, MINDY4, UBE2V2, HOXB6, GALNT2, ATXN7L1, RSPO2, ITGB1, CREB3L2, CDC42BPB, NR2F1, SERPINH1, RBFOX3, TMCO5A, AGR3, ARL8A, KLF11, HRH4, LAMC1, TULP3, MPPED2, KCNK15, NFIA, SLC7A5, CSF3R, ACSF2

Column: 41467_2023_38439_MOESM3_ESM.xlsx-ST4_disc_rep_cross_depot-Illumina_gene
Caption: isolated populations of adipocytes from these tissues. We then characterised genome-wide DNA methylation in **1**  Supplementary Data 1-26
Genes (9): CUX2, SRCIN1, ACSS3, TNFRSF10C, CSMD1, LIMD2, STK38L, VWA5B1, EN1

Column: 41467_2023_38439_MOESM3_ESM.xlsx-ST4_disc_rep_cross_depot-Nearest_gene
Caption: isolated populations of adipocytes from these tissues. We then characterised genome-wide DNA methylation in **1**  Supplementary Data 1-26
Genes (25): FERD3L, TMEM135, NFIA, MSX2, EN1, PRDM1, SRCIN1, STK38L, TNFRSF10C, ZEB2, GPX5, NR2F2, LIMD2, CSMD1, MAP3K4, ZFHX3, PRKAR1B, FHIT, PITRM1, UBE2V2, PHETA1, VWA5B1, NR4A2, HPCAL1, GATA3

Column: 41467_2023_38439_MOESM3_ESM.xlsx-ST6_cg_gwas_overlaps-nearest_gene_to_SNP
Caption: isolated populations of adipocytes from these tissues. We then characterised genome-wide DNA methylation in **1**  Supplementary Data 1-26
Genes (18): STRADA, GDF5, MAML3, TLR9, TBX4, CMIP, HMGA2, HRH1, TCF7L2, RGS17, UBTF, KCNH2, CDH15, MAP3K3, NRXN3, ST3GAL2, JAZF1, ZCCHC8

Column: 41467_2023_38439_MOESM3_ESM.xlsx-ST6_cg_gwas_overlaps-CG_Illumina_gene
Caption: isolated populations of adipocytes from these tissues. We then characterised genome-wide DNA methylation in **1**  Supplementary Data 1-26
Genes (12): CDH15, ZCCHC8, ST3GAL2, TLR9, HOXC12, DOC2A, JAZF1, MAML3, RGS17, LIMD2, TBX15, HMGA2

Column: 41467_2023_38439_MOESM3_ESM.xlsx-ST6_cg_gwas_overlaps-CG_nearest_gene
Caption: isolated populations of adipocytes from these tissues. We then characterised genome-wide DNA methylation in **1**  Supplementary Data 1-26
Genes (19): ZCCHC8, NRXN3, TBX4, HMGA2, GDF5, HRH1, TLR9, LIMD2, DOC2A, UBTF, STRADA, KCNH2, HOXC12, MAML3, CDH15, TBX15, TCF7L2, RGS17, ST3GAL2

Column: 41467_2023_38439_MOESM3_ESM.xlsx-ST7_cg_gene_assoc_subcut_genic-target_ensembl; 41467_2023_38439_MOESM3_ESM.xlsx-ST7_cg_gene_assoc_subcut_genic-target_gene
Caption: isolated populations of adipocytes from these tissues. We then characterised genome-wide DNA methylation in **1**  Supplementary Data 1-26
Genes (115): VDAC2, CLIC3, FERMT3, SEMA6B, PAG1, KPNA5, VWA7, SEPTIN9, KRT7, HOXA11, LPXN, MX2, AP1G2, NAV2, CCND1, ATP8B2, PLXNC1, ADCY7, PCSK6, LYL1, PPL, PPP1R18, CAPN2, IL10RA, LRRC8E, FAM180A, HOXD3, IRF5, EHD4, ISLR2, PODXL2, TRAF2, ADAMTS10, QRICH2, PILRA, PLEKHM2, RASSF2, EIF4E2, MAN2B1, KPNA6, JCAD, JPH4, TCF3, ESR1, AKT3, GAS7, NT5C2, EN1, PDE4D, KCP, UBAC2, TMEM44, SATB2, SOCS3, CAPN15, KIF26A, MTCL1, HRH1, PRRC2A, FMNL1, SDCCAG8, S100A6, NAE1, RAD51B, TBX4, COBL, RUSC2, UQCR11, CPAMD8, PRDM1, CTNNA1, MARCO, JAG2, PEX5L, UPP1, KDM2B, LRRFIP1, HS3ST2, LST1, CRACDL, SH3TC1, CHPF, MAFK, CAMK2B, ETS2, ELK3, SH3BGRL3, NRN1, LPIN1, ZNF423, LGI4, NUDT14, RNASEK, DHX8, SCUBE1, PTPRE, GPRIN3, KLHL17, UBE3B, MLIP, FGFRL1, SLC4A8, HOXA13, ITGAL, JAML, FZD2, WNK1, RUNX3, CD300A, YDJC, COL6A1, KIT, GALNT6, FZD5, NRXN3

Column: 41467_2023_38439_MOESM3_ESM.xlsx-ST8_cg_gene_assoc_visc_genic-target_ensembl; 41467_2023_38439_MOESM3_ESM.xlsx-ST8_cg_gene_assoc_visc_genic-target_gene
Caption: isolated populations of adipocytes from these tissues. We then characterised genome-wide DNA methylation in **1**  Supplementary Data 1-26
Genes (27): SLC19A1, PRKD2, HOXB3, DPYSL4, ABCC3, DSP, HOXB5, CMIP, PITX2, INHBA, MYOM2, AOC3, SLC25A3, KIF5C, HOXB6, HOXB9, LIMD2, ACSF2, NR2F1, TULP3, ASB4, VIPR2, MACF1, TNS3, KLF6, AHI1, INPP5K

Column: 41467_2023_38439_MOESM3_ESM.xlsx-ST9_cg_gene_assoc_subcut_fun-target_ensembl
Caption: isolated populations of adipocytes from these tissues. We then characterised genome-wide DNA methylation in **1**  Supplementary Data 1-26
Genes (126): F3, PAQR5, INF2, RIOK1, NPEPPS, ZDHHC18, FLI1, ETS1, RGS17, VGLL3, C14orf180, GPR18, UBC, XRCC3, AP5Z1, TNRC6C, RAB8A, CD9, JAZF1, PRDM16, GLDN, AP3B1, ITGB3, ADSS1, MTCL1, BHLHE40, IGF2, MDGA1, UBXN11, HS3ST2, WHRN, KLF2, ATXN10, RPSA, CAVIN2, IRF8, CSRNP1, SPECC1, LEMD3, MESP1, HOXA13, FRAS1, RASSF2, SERINC2, LGALS2, SLC45A1, ADAM10, THEM5, EBF2, MEF2D, CBR4, TSSC4, WARS1, CHERP, SLC30A7, KDELR3, RALB, SIVA1, TINAGL1, NUDT14, PEX6, CDCA2, PRDM1, RREB1, TNNT3, RNF130, VWF, FABP3, PTPRN2, SEMA6B, TMEM178A, VIPR2, C19orf44, MTA1, XPC, ARK2C, RPS24, ANPEP, TAPBPL, JAG2, PPME1, OSBPL7, DDX17, SIM1, SETMAR, EIF3L, ITPR1, PCDH9, RIT1, ACTB, VTI1A, LDAF1, SNX9, ZNF217, ATN1, TICAM1, MINDY2, AP3S2, SCRN2, ADARB1, C10orf90, MSTO1, CHAF1A, DNTTIP2, SIDT1, PITX1, GNA12, NCOR2, QPCT, HDGFL2, EBF3, TRIM26, DYNLT1, DDX6, TUFT1, SEMA4B, CDR2, TMC6, CDC42EP3, TNNI2, SYNJ2, ZBTB7A, DAPK2, ADAM12, KLF10, DAP

Column: 41467_2023_38439_MOESM3_ESM.xlsx-ST9_cg_gene_assoc_subcut_fun-target_gene
Caption: isolated populations of adipocytes from these tissues. We then characterised genome-wide DNA methylation in **1**  Supplementary Data 1-26
Genes (125): NCOR2, TINAGL1, TUFT1, ARK2C, SERINC2, IGF2, RGS17, FABP3, MDGA1, UBC, ADSS1, VIPR2, ZDHHC18, DNTTIP2, ADAM10, NUDT14, EBF3, MTCL1, DDX17, XPC, LDAF1, TAPBPL, SLC30A7, MEF2D, PCDH9, EBF2, ACTB, ETS1, SIM1, ADARB1, TSSC4, CSRNP1, JAG2, SEMA6B, VWF, PRDM16, WARS1, SEMA4B, TNNT3, UBXN11, SPECC1, XRCC3, CDR2, RIT1, CHERP, AP3B1, OSBPL7, QPCT, ATN1, DDX6, CD9, ITPR1, INF2, ANPEP, TMEM178A, CDCA2, LEMD3, RREB1, RALB, HS3ST2, GPR18, TRIM26, KLF10, IRF8, MSTO1, GNA12, TICAM1, RNF130, C10orf90, SLC45A1, TNRC6C, FLI1, HOXA13, SETMAR, FRAS1, AP5Z1, MESP1, BHLHE40, SIVA1, MTA1, CAVIN2, PAQR5, TNNI2, LGALS2, DAPK2, ATXN10, KDELR3, ZBTB7A, C14orf180, SIDT1, SCRN2, GLDN, PEX6, RPSA, PPME1, SNX9, C19orf44, ADAM12, PRDM1, CHAF1A, THEM5, JAZF1, TMC6, DAP, RAB8A, VGLL3, RASSF2, SYNJ2, WHRN, RPS24, RIOK1, DYNLT1, ZNF217, AP3S2, MINDY2, PITX1, PTPRN2, CDC42EP3, EIF3L, CBR4, NPEPPS, KLF2, VTI1A, ITGB3, F3

Column: 41467_2023_38439_MOESM3_ESM.xlsx-ST10_cg_gene_assoc_visc_fun-target_ensembl; 41467_2023_38439_MOESM3_ESM.xlsx-ST10_cg_gene_assoc_visc_fun-target_gene
Caption: isolated populations of adipocytes from these tissues. We then characterised genome-wide DNA methylation in **1**  Supplementary Data 1-26
Genes (15): NKD2, RGS5, PGBD5, BANP, DYRK3, LIMS2, EXT1, CUEDC1, PMEPA1, LAMC1, STK38L, SF3B3, GPR17, SNX8, ITPK1

Column: 41467_2023_38439_MOESM3_ESM.xlsx-ST11_cg_gene_assoc_subcut_TAD-target_ensembl
Caption: isolated populations of adipocytes from these tissues. We then characterised genome-wide DNA methylation in **1**  Supplementary Data 1-26
Genes (135): PXMP2, PTPRS, EBF3, SHOX2, CTSD, RBM12B, SH3D19, FGF9, PITRM1, GATB, ADIPOR2, DUSP3, IRF5, ZNF84, STEAP3, KCNAB2, WARS2, DEFB1, IRS2, MECOM, SMIM20, DACT2, GALNT9, PRDM1, MMP17, DTYMK, ANKRD24, MCF2L, IFITM10, ZNF605, CTDP1, PFKP, ACKR4, ATXN2, MSI2, BOK, LOXL2, RAB18, FAHD2A, KCP, SMC3, LETM1, GAL3ST2, NCKAP5, ACAD10, ANAPC16, GLRX3, GATA3, RBM20, CLN8, OPRK1, MKX, OMA1, RASL11B, ARHGEF4, MICALL2, MEGF6, TNNI2, SEMA6B, ERAL1, UBE2V2, ARHGEF10, CEP55, LSP1, SH2B3, SETD3, FHIP1A, SLX4, CMTM4, CHAF1A, MCU, PXDC1, PDP1, PTCHD3, PAQR8, FMN2, MYOF, SRBD1, TBX15, FRMD4A, AHCYL2, PLIN3, FRAS1, TMEM129, MFGE8, ENTPD4, CAPZB, LNX1, CDH5, PANK1, DPP6, MGMT, PHETA1, FNDC3A, NSG1, HES5, PRXL2B, PHF10, TRIB2, ANKLE2, TMEM101, LRG1, DNAJB6, ZC2HC1A, CEP104, MARCO, ODAD2, ANGPT2, ADRA2A, EN1, TSPAN33, CAMTA1, SEL1L3, RPS3A, NDUFA10, RBP4, RAD51B, UBR4, IRX2, TNFRSF14, ALDH2, AGPAT5, PLIN5, MTHFSD, CHFR, TICAM1, HAPLN3, PIM3, POLE, FAM204A, CD300LG, PRDM16, SLC46A3, ACBD5, ITIH5

Column: 41467_2023_38439_MOESM3_ESM.xlsx-ST11_cg_gene_assoc_subcut_TAD-target_gene
Caption: isolated populations of adipocytes from these tissues. We then characterised genome-wide DNA methylation in **1**  Supplementary Data 1-26
Genes (134): LNX1, TSPAN33, MKX, RBP4, STEAP3, SHOX2, TNNI2, ARHGEF4, AGPAT5, CHFR, ZNF84, CHAF1A, GAL3ST2, CEP104, ALDH2, LRG1, CDH5, PTCHD3, MGMT, CMTM4, PRDM1, SMIM20, PRDM16, LSP1, CLN8, OMA1, MCF2L, MARCO, KCP, UBR4, PRXL2B, PXMP2, ACKR4, ANAPC16, GATA3, LOXL2, SH2B3, FAM204A, CEP55, CTDP1, ACAD10, FRAS1, ADRA2A, RPS3A, MSI2, ODAD2, TMEM129, PXDC1, PLIN5, FGF9, PDP1, RASL11B, SH3D19, ZNF605, TRIB2, OPRK1, EN1, DUSP3, SLC46A3, SLX4, PFKP, MEGF6, FAHD2A, NCKAP5, GALNT9, ANKLE2, ITIH5, RBM12B, MYOF, PIM3, EBF3, MTHFSD, TNFRSF14, PAQR8, ACBD5, DACT2, SEMA6B, LETM1, CD300LG, KCNAB2, SMC3, ERAL1, MMP17, MCU, POLE, ANGPT2, PHF10, TMEM101, FMN2, PTPRS, SETD3, CAPZB, RAB18, UBE2V2, HAPLN3, PHETA1, ADIPOR2, DEFB1, IRX2, GATB, SRBD1, IRS2, TICAM1, ATXN2, AHCYL2, RAD51B, FRMD4A, GLRX3, FNDC3A, DPP6, PANK1, ZC2HC1A, BOK, SEL1L3, RBM20, IRF5, CTSD, HES5, ENTPD4, NDUFA10, PITRM1, FHIP1A, DNAJB6, MFGE8, CAMTA1, ANKRD24, MECOM, MICALL2, IFITM10, TBX15, WARS2, DTYMK, ARHGEF10, PLIN3

Column: 41467_2023_38439_MOESM3_ESM.xlsx-ST12_cg_gene_assoc_visc_TAD-target_ensembl
Caption: isolated populations of adipocytes from these tissues. We then characterised genome-wide DNA methylation in **1**  Supplementary Data 1-26
Genes (30): LARP6, MROH7, ACOT11, PPP3CC, CSMD1, TNFRSF14, SLC39A14, PRXL2B, GLCE, MMP13, THSD4, BZW2, LEMD3, CRYBG3, FAM240C, RHOQ, FHIP2B, HR, MAD1L1, DOC2B, PRDM16, INHBA, HES5, BASP1, IRX2, RPN1, RPLP1, SLC22A3, ARHGEF10, DCUN1D5

Column: 41467_2023_38439_MOESM3_ESM.xlsx-ST12_cg_gene_assoc_visc_TAD-target_gene
Caption: isolated populations of adipocytes from these tissues. We then characterised genome-wide DNA methylation in **1**  Supplementary Data 1-26
Genes (29): MMP13, DCUN1D5, GLCE, IRX2, SLC22A3, RPN1, HR, THSD4, HES5, LARP6, RHOQ, PPP3CC, ARHGEF10, BZW2, MAD1L1, BASP1, CSMD1, PRDM16, FHIP2B, SLC39A14, TNFRSF14, DOC2B, RPLP1, LEMD3, CRYBG3, MROH7, ACOT11, INHBA, PRXL2B

Column: 41467_2023_38439_MOESM3_ESM.xlsx-ST17_Motif_TFs_Subcutaneous-TF_Ensembl_ID; 41467_2023_38439_MOESM3_ESM.xlsx-ST17_Motif_TFs_Subcutaneous-TF_Symbol
Caption: isolated populations of adipocytes from these tissues. We then characterised genome-wide DNA methylation in **1**  Supplementary Data 1-26
Genes (49): ETS1, ELK3, TCF3, ELF4, ETS2, KLF4, ZNF148, ZNF263, ELK1, ZBTB7A, SPI1, FOSB, HOXA13, SNAI2, TCF12, JUND, SP5, ETV4, FOSL1, ELK4, JUNB, ELF1, EHF, SMAD3, HOXC9, ETV6, BATF, ETV1, KLF3, ZSCAN22, FOS, SOX4, FOSL2, KLF5, JUN, RUNX3, ATF3, SOX21, SNAI1, RUNX2, SOX6, ZEB2, HOXA11, RUNX1, GABPA, ZNF354C, SMAD2, SOX10, MEIS2

Column: 41467_2023_38439_MOESM3_ESM.xlsx-ST19_MR_results-nearest_gene
Caption: isolated populations of adipocytes from these tissues. We then characterised genome-wide DNA methylation in **1**  Supplementary Data 1-26
Genes (50): PIK3C2A, TBX4, IGSF9B, MARCO, SLC17A8, PRDM1, TRAF2, RHOQ, AKAP13, VWA7, ANO1, SIM1, CTNNA1, RGS17, SH3BGRL3, SRC, KCNH2, SLC12A7, CCDC116, LIMD2, OR5B17, ADAP1, BAG6, HOXB9, WNK1, HSD11B2, ZCCHC14, KLF2, MCF2L, ZSCAN32, HMGA2, SLC19A1, TNFRSF17, CYP19A1, BCL2, NCOR2, AMZ1, EMILIN3, UBTF, CDH22, CAPN2, SLC44A3, UBE2L3, EDARADD, PIK3R1, ATP11A, UBE3B, CMTM6, PEX6, SNORC

Column: 41467_2023_38439_MOESM3_ESM.xlsx-ST19_MR_results-associated_target_gene
Caption: isolated populations of adipocytes from these tissues. We then characterised genome-wide DNA methylation in **1**  Supplementary Data 1-26
Genes (23): NAV2, PEX6, SLC19A1, CTNNA1, SLX4, SIM1, NCKAP5, PRRC2A, TRAF2, RHOQ, VWA7, LIMD2, CAPN2, SH3BGRL3, HOXB9, GLDN, RGS17, YDJC, WNK1, MARCO, GNA12, PRDM1, UBE3B

Column: 41467_2023_38439_MOESM3_ESM.xlsx-ST21_TMS_regions-Target; 41467_2023_38439_MOESM3_ESM.xlsx-ST22_TMS_results-target_gene
Caption: isolated populations of adipocytes from these tissues. We then characterised genome-wide DNA methylation in **1**  Supplementary Data 1-26
Genes (9): PRRC2A, EBF2, IL10RA, LIMD2, FGF9, TBX15, PRDM16, TCF7L2, RHOQ

Column: 41467_2023_38439_MOESM3_ESM.xlsx-ST26_CRISPRa_primers-Locus_Gene
Caption: isolated populations of adipocytes from these tissues. We then characterised genome-wide DNA methylation in **1**  Supplementary Data 1-26
Genes (8): BAG6, STRADA, PPP1R12C, ACTB, MAP3K3, PRRC2A, GAPDH, LIMD2
